Paper: PMC7737704 (part 1 of 2)
Source: Rummagene, which extracts columns of genes from supplementary tables. Genes are given as human symbols even where the study used another organism, and not in the table's order.

Column: JCB_202002129_TableS1.xlsx-C_1_Consensus_RIP_enriched-genes
Caption: APEX2-lamin-B1-RIP and PFA-fixed APEX2-lamin-B1-RIP to obtain NL-interacting and NL-proximal RNAs (Fig. 2 A and **Table S1**)  provides the raw featureCounts output, differential RNA-seq analysis for each fraction, and a final consensus gene list used for the analyses carried out in this study  Click here for additional data file
Genes (677): RAD23A HSPD1 CITED2 PAK1 DDX23 GLO1 RFLNB TFE3 MRPS15 GADD45GIP1 XRCC6 ATG3 CDX2 DUSP7 TSPYL1 GPD2 SEPHS2 RAD23B NSMCE3 ARL4C EID1 PAIP2B SERTAD2 H2BC12 DLC1 TRIM4 ALKBH5 KLHL13 C1orf115 H1-2 GTF3A SRP14 H4C8 ZHX2 MTA2 DUSP8 CDC37 CCDC6 TMED2 COMTD1 ATP6V0C FARSA SLC25A23 GATA2 DOHH SATB1 GPD1L EFHD2 BTBD1 PITX1 NACC1 UBQLN1 GATAD2A ACLY SMAP2 GTF2E1 H2AC17 GRPEL2 H3-5 H2AC4 ZNF358 RUVBL1 AP1B1 BHLHE41 ZNF593 H2AC25 RALA NOLC1 ANXA6 LMNB1 PPP1R16B CCDC86 MDC1 PRCC CLINT1 SSRP1 BCL7A HCFC1 HOXB13 PYGL SLU7 H3C4 USP22 PCBP1 PRKCB NR1D2 SIAH2 MTPN H2AC16 NIBAN2 ARPIN POLR2M G3BP2 RGMB CFAP263 SEPTIN9 NAIF1 MCM3 ZFP36L1 ZNF319 MAPRE1 SLC35F1 BICC1 HOXA11 IRF2BP1 TTLL12 PTPN11 MSX2 HEY2 SBDS GNAS H3C12 RSPH3 GNA13 H2BC18 TCF12 CHTF8 TPM4 RBBP7 PLIN3 FBXW11 NET1 SOX9 CHMP2B HOXC13 VPS72 KMT5A HES5 PSMD4 OLIG2 CDKN2C H3C2 JADE3 POU4F2 ACTB MEX3B RNF113A SOX12 NDUFS2 FKBP8 EAF1 KLF10 SFRP4 H2BC11 EHHADH PSMA7 MRPL4 BAHD1 SALL1 STAT3 EPB41 H2AC21 EN1 VIM GFI1 WIPF1 RPL35 FEZ1 MLLT1 ELF4 DPYSL3 MAP7D1 ZNF467 LRRC59 UHRF1 FOXA1 LIMA1 CNTNAP2 HEY1 DDAH1 HMGA2 GMNN RPL19 ACTR2 TMCC2 H1-10 ALDH1B1 SIX2 TTL ZNF385A RAVER1 C4orf46 MRFAP1 POLR1F BLMH BIRC5 ZNF664 EIF5A OPRD1 EEFSEC TNFAIP3 TXNIP MID1IP1 NCK2 XPO7 PPM1G TRAF7 VARS1 MAGEF1 SMARCD1 CGGBP1 CENPB RNF187 MCM7 HOXA10 HNRNPA0 VTA1 USP5 CCDC25 PDK4 NOB1 MRAS H4C1 H2BC15 ZCRB1 ZNF317 MAZ GNB1 NBR1 KLF11 COPG2 PIP4K2C MORF4L2 CAV2 ZNF768 HMX3 ZFAND3 WIZ SP1 NFIL3 ZFP36L2 H2AC7 CPNE3 GABARAPL1 H3C13 H4C5 ENOX2 KLF3 DR1 IPO5 CBL PEBP1 NKX2-5 WWTR1 NACA2 RRAGC RB1 DUSP3 LARP6 HMGN1 RCAN1 H2BC21 RIPK4 CD24 FRAT2 GSR MSN SIM1 CDK8 PRPS2 NUDC CCDC85B SUMO3 KPNA3 WBP11 SP8 SALL2 H3C10 H2BC5 FTO MRPL12 AP3D1 H2AC6 CEBPG NR2F2 GLUD2 SCYL1 PAK4 RAI14 HMGN4 STMND1 FOXI3 UBL3 H3C7 RAP2A MAP1S HECA CNDP2 H3C11 ME1 H2AX FOXO4 NHSL3 BARHL2 NUDT21 EHMT2 ARHGEF6 COTL1 HASPIN PRKAR1B NMT1 POLR1D FKBP4 KRT18 GNG4 YWHAG RMND5A KBTBD6 MRPS34 RAB35 PDZRN3 ZC3H6 INAFM2 POLE3 PRMT1 SOX21 ZNF48 H1-4 RBM18 RCAN3 UNC119B U2AF2 PPP5C KPNB1 GPX4 ABHD10 IRF2BP2 CHCHD4 TES MEX3A PLS3 ZNF777 RALB SRSF8 CDKN1B WASF3 RAB31 INTS12 ZCCHC3 CBX2 THAP1 MFHAS1 HPS3 ILRUN AKIRIN2 KRTAP5-2 ARMCX3 PGBD5 TPD52L1 NIPSNAP2 OPN3 PPM1H MTSS2 PRDX2 GNG12 PEX5 MMD WBP2 RASSF2 YWHAE RAD21 DHX33 RHOBTB3 GSTCD MAPK6 PRMT6 EEF1A2 MCCC2 S100A11 TADA3 MYD88 NUDT11 ANKRD40 LIN28B SLC35A4 UBC CLIC1 H4C3 HOXA7 HSPB1 C1orf198 YWHAH PRKAR1A TLE5 PSMC4 NFKB1 USF2 H2BC26 ELK1 CARD6 SALL3 LANCL1 FOXM1 AP1S1 MARK2 KRT8 ARF6 PES1 MOB3B SCRN1 CHMP4B RAP1GDS1 JUN MRPL21 SSU72 SOWAHB CBR1 GUCY1B1 NAA50 YWHAZ TDP2 RUVBL2 MEX3C ABHD17C FAM32A EOLA2 RASL10B TACO1 REPIN1 LRRC61 SORD COMMD3-BMI1 DDX21 PAK2 RHOU CALM3 SRXN1 AURKAIP1 USP2 SETD7 TLNRD1 ANP32A PSMD2 DCAF12 H2AC12 TBCC SERTAD4 EVI5L TGIF2 RIMOC1 CCDC124 RAB5C DGCR6L DTX3L NEFL STMN3 ETFB ZNF598 AJUBA EHMT1 WAC MCM2 ZEB2 H2AC15 UNG MEGF9 ODC1 APBB1 EIF4H IER2 HSPB8 GTF3C4 KLHDC10 PJA1 MCM10 KHSRP SLC25A15 HMG20A THRA BCL2L13 RTL6 EEF2 ALDH1A2 TFDP1 XPOT FAM168B TAB2 E2F7 SSNA1 MACROH2A2 MRPS26 CTDSP2 DNM2 BEX1 ABT1 PBX1 PRPF19 COA7 RAB29 RPS11 SLC25A24 LMNB2 PSMD3 PRAME ZNF444 RRP1B PPP1R8 PMAIP1 NKX1-2 CCDC137 FOXD3 STK11 RIMS4 CCT3 ANKRD1 ZNF853 RPL3 TARS1 FHL1 H2AC8 ABLIM1 PDRG1 RPS8 ATP6V1A CHAMP1 SAMD1 APEX1 MBNL3 DHFR CAB39 FOXF2 OGDH ALYREF RAB8A H2BC13 ZXDB PROSER1 DCAF11 AEN NUAK1 SET HSPA4 MARCKS PSMD10 GCOM1 POGK PFN2 KEAP1 DHX16 ZBTB33 ZIC2 SMG7 SYK UBB NKX3-1 PNMA1 GATA3 CORO2A PRKACA ZBTB38 LGALSL KLF6 SPART PSMD8 MED18 ARRDC3 SPIN1 ZBTB14 RHOBTB1 TCF19 FTH1 H2AC20 DUSP16 TFAP4 H4C2 SF3A1 KIAA0930 PRKAR2A SENP3 LIX1L KREMEN1 TCF3 UBE2Q1 CHP1 ARHGDIA DDX49 GPRASP2 CDV3 H1-3 YAP1 ZBTB2 RNF40 IFIT5 ARF5 DCLRE1A SMAD7 BAG3 ARRDC4 AP2B1 KCTD1 BASP1 PKP4 TUBB4A PSMC3 MACROH2A1 THAP4 DUSP1 ACTG1 PFDN2 DAP H2BC17 IFT57 HMOX1 MGARP EAPP MRFAP1L1 CMSS1 LDOC1 MCRS1 PRELID3B SETSIP RHOB HNRNPH2 CDC20 DPYSL5 RTL8A ARL2 H2AC13 MCFD2 PDLIM1 MAP3K1 ARNT2 H4C16 ZNF689 PALLD HNRNPK ZNF503 PNMA8A UBL4A CNN3 PRKACB DLX2 ARCN1 CCNI TFEB CSNK2A2 THAP11 PM20D2 UBQLN2 PIM1 CAPRIN1 AASDHPPT IRX3 ARPC5 GPATCH11 BARX2 SF3B2 H2AC11 PTP4A1 RBM42 MOAP1 IRF2BPL ZIC5 MAT2B FLOT2 DACT1 PRRC1 FOXJ2 SLFN5 H1-0 DAXX BMI1 SP9 ZNF703 ADO CAVIN1 PA2G4 SAP130 HTATSF1 MON1B RPL4 ELOF1 BRIX1 TKT HOXD13 PWWP2B DPYSL2

Column: JCB_202002129_TableS1.xlsx-C_1_Consensus_RIP_enriched-18_cyto_RIP
Genes (635): HOXA7 CAVIN1 NAIF1 WWTR1 RAP2A USP2 SCYL1 DHX33 BASP1 FKBP8 PRDX2 BAHD1 GATAD2A KLF3 PSMD3 H2AC6 YWHAZ RAP1GDS1 DDX23 CLINT1 PM20D2 AP3D1 RRP1B PPP1R8 TUBB4A KLF11 PLS3 H3C10 PPP5C CITED2 HES5 DDX49 PPM1H TFAP4 RPL35 U2AF2 COMMD3-BMI1 STK11 WASF3 MMD JADE3 C1orf198 TCF12 ZNF664 SEPHS2 CMSS1 MEX3B RAD23A MTA2 ZNF593 CBR1 AASDHPPT NEFL SMAD7 DUSP7 THAP11 NKX2-5 H4C1 DOHH ABHD10 CARD6 RIMOC1 CCDC137 GNB1 PA2G4 TAB2 EFHD2 CCNI FBXW11 USF2 MACROH2A2 BRIX1 SP8 C4orf46 MRFAP1L1 ODC1 SP1 FTO CCT3 TES UNG VARS1 HSPB1 DCLRE1A SALL2 SF3B2 PRRC1 MARCKS MRPL12 SRSF8 WIZ DCAF12 PDK4 RIMS4 SLC25A15 H2BC5 BEX1 GATA2 BAG3 CFAP263 TGIF2 H1-2 GNG12 H2AC25 NBR1 H2AC13 PRKACB ZNF777 CBX2 POLE3 POLR2M H2BC11 NR1D2 IRF2BPL SFRP4 WBP2 SLC25A24 INTS12 ENOX2 MRPS15 IRX3 H2AC4 UBQLN2 RAD21 TLNRD1 RUVBL1 PDLIM1 EID1 ME1 RNF187 NUDT11 H4C5 MGARP SET RCAN3 PRELID3B UBL4A PTP4A1 GNG4 ZNF703 H3C2 ZNF319 IRF2BP1 ZIC5 PRMT1 KLF10 SSU72 DDAH1 PKP4 MON1B SLC35F1 CCDC124 PAK2 EEF1A2 DUSP1 SMG7 H3C13 MRPS34 TLE5 NFKB1 SENP3 RPS11 CTDSP2 LGALSL PRPF19 ELF4 RRAGC DLC1 COPG2 H4C8 KPNA3 PBX1 ZNF598 TMCC2 PRKACA PRCC MORF4L2 EHHADH DHFR BCL7A ZNF503 ACTG1 RHOBTB1 FLOT2 PCBP1 PRKCB XRCC6 GABARAPL1 TMED2 IRF2BP2 H2AC12 AKIRIN2 TCF19 STAT3 CHTF8 YWHAH MRPS26 G3BP2 PMAIP1 MEX3C LDOC1 BTBD1 PAK1 MAP1S ELK1 DLX2 SOX12 LIX1L SPIN1 H3C4 MCM2 RNF40 ARCN1 NUDT21 RAB29 OGDH H2AC16 KBTBD6 DTX3L EVI5L USP22 IFT57 CAB39 H3C7 VPS72 MBNL3 PIP4K2C STMN3 MEGF9 RHOU CHMP2B HEY2 TKT MDC1 FOXI3 EIF4H GNAS SF3A1 H4C3 ABT1 PRKAR1B IFIT5 UBC CCDC85B EEF2 MAZ HNRNPH2 ATP6V1A FAM32A SLC25A23 YAP1 ARL2 UBL3 CDK8 H2BC26 SYK RBBP7 MID1IP1 SIX2 H2BC13 RNF113A CCDC25 S100A11 EEFSEC PIM1 H2BC17 CEBPG EPB41 DR1 BCL2L13 SIAH2 PRKAR2A RAB8A FOXM1 EIF5A HSPD1 POLR1F HMGN1 MED18 H2AC15 MRFAP1 NAA50 HTATSF1 NUAK1 MRPL21 HMX3 XPO7 H2AC8 GSTCD CGGBP1 RALA UBQLN1 RCAN1 LANCL1 RAB31 CCDC86 CHMP4B VIM RPS8 UBB FHL1 H3-5 ABLIM1 ZCCHC3 CSNK2A2 NCK2 PLIN3 H2AC7 ARHGEF6 FRAT2 RALB SPART HSPB8 HECA PSMC4 MAGEF1 H4C16 DAP GLUD2 RAB5C TXNIP ANP32A PNMA1 PRMT6 PGBD5 MSN FOXO4 ANKRD40 ARF5 HNRNPA0 ACTB PSMC3 SRP14 NR2F2 HOXC13 MACROH2A1 PTPN11 RTL6 CPNE3 ZNF444 PEBP1 GADD45GIP1 ILRUN H3C12 ZNF48 KREMEN1 AP2B1 FAM168B PSMD2 DACT1 RUVBL2 VTA1 PNMA8A AP1S1 TTLL12 TTL GPX4 KRT18 KEAP1 HMGA2 SETD7 GTF2E1 HMOX1 NHSL3 RHOB SERTAD4 LMNB2 MTPN ZHX2 SBDS PAK4 ANXA6 UHRF1 TPM4 ATP6V0C CDX2 ALDH1B1 PES1 LRRC59 H2AC17 KRT8 RB1 RBM18 NOLC1 RBM42 MARK2 FOXA1 ELOF1 SRXN1 ZXDB MAP3K1 PALLD DAXX GMNN WBP11 DPYSL3 CD24 LRRC61 ARRDC4 WIPF1 RASSF2 NACC1 DCAF11 MTSS2 HCFC1 ETFB GPRASP2 SETSIP H2BC21 TFDP1 ALYREF GPD2 CAPRIN1 TCF3 UBE2Q1 RAVER1 RHOBTB3 CALM3 RAD23B H1-4 SCRN1 ZBTB14 DHX16 GPD1L NIBAN2 TRIM4 CDC37 SLU7 ZBTB33 CHAMP1 PRPS2 NDUFS2 H4C2 GTF3C4 XPOT ARF6 ADO PDZRN3 ZNF689 ZNF358 NKX3-1 FARSA BARX2 SMAP2 SLC35A4 ZNF768 DDX21 CLIC1 TPD52L1 MCFD2 MRPL4 SALL3 ZCRB1 MCM7 PROSER1 ZIC2 KPNB1 PJA1 NMT1 RAB35 CDKN1B STMND1 ABHD17C CAV2 ARHGDIA GLO1 YWHAE ARMCX3 H2AX MLLT1 RTL8A PEX5 SALL1 ZNF385A MAPK6 RIPK4 PYGL ARPIN KIAA0930 JUN EAF1 FTH1 NUDC RAI14 PSMD8 SAP130 DUSP16 RPL19 ACTR2 ZFP36L2 SSNA1 LIN28B EN1 HMG20A OLIG2 PSMD10 H1-10 CBL CORO2A CENPB KLHL13 AP1B1 MFHAS1 MCRS1 BMI1 TFE3 ARRDC3 ZNF853 ZFP36L1 THAP4 GUCY1B1 RPL4 DPYSL5 FEZ1 CHP1 ARPC5 ATG3 KHSRP H3C11 SERTAD2 H1-0 HMGN4 CDKN2C HOXA10 NACA2 APEX1 CNTNAP2 AEN PSMD4 HSPA4 THRA CHCHD4 CNN3 ZFAND3 GSR COMTD1 ACLY AURKAIP1 MRAS HOXA11 MCCC2 TRAF7 TACO1 BICC1 C1orf115 APBB1 IPO5 TDP2 SOX9 REPIN1 EOLA2 SAMD1 SORD NFIL3 CDV3 HOXD13 MAPRE1 COTL1 PPM1G SUMO3 FOXF2 SMARCD1 DPYSL2 H2AC11 KMT5A PRAME NSMCE3 ALKBH5 KLHDC10 HOXB13 E2F7 LARP6 NET1 HNRNPK GTF3A ALDH1A2 ARL4C POGK BIRC5 GCOM1 GRPEL2 RMND5A RASL10B FOXJ2 YWHAG MCM3 H2BC18 SSRP1 MYD88 CCDC6 TSPYL1 PSMA7 DUSP3 PITX1 DNM2 H2AC21 PRKAR1A INAFM2 HEY1 MAP7D1 NIPSNAP2 NKX1-2 H2BC15 PDRG1 CDC20 FKBP4 UNC119B IER2 DGCR6L TARS1 ARNT2 SOWAHB MSX2 BLMH H2BC12 TADA3 USP5 PAIP2B PFDN2 POLR1D NOB1 PPP1R16B MAT2B EHMT2 RFLNB COA7 H2AC20 GATA3 GNA13 RPL3 CNDP2 H1-3 MOAP1 PFN2 EAPP

Column: JCB_202002129_TableS2.xlsx-C_NUPs-Gene; JCB_202002129_TableS2.xlsx-F_Membrane_secretory-Gene
Caption: proteins with an average of five or more spectral counts from two replicate experiments (**Table S2**)  provides the original mass spectrometry hits, filtered lists, GO term analysis, and comparison with previous studies  Click here for additional data file
Genes (334): SMARCC1 ACTN4 IGF2BP2 TMX1 EIF3C HMOX2 EPRS1 PCBP2 PDIA6 SERBP1 TCP1 EEF2 KPNA2 SMARCC2 CCAR2 DNAJA2 KPNB1 NSUN2 NASP SUPT6H BOLA2 NUP93 EMD TFG MTA1 FUS ESYT1 HNRNPK PRPF19 ZC3H4 TOX4 IDH2 FLNC CCT3 RAD50 DSP SLC25A11 SEC23B FLNA XRN2 PPM1G EIF4G1 PDS5A HNRNPH1 CCAR1 DDX42 CSE1L TRIP13 TKT TRIM28 ACE POTEI LMNB2 LEMD3 GATAD2A SND1 HNRNPA1L2 ELAVL1 RBM14 ABCE1 RAB1B CDSN CCT8 SMC4 RNF20 EIF3L TOP2A EFTUD2 DDX17 KPRP CTTN RAB1A MCM2 ACTBL2 CCT2 PCCA SUGP2 EIF3CL PFAS HRNR EIF4A2 TP53BP1 VCP POTEJ NUMA1 TRA2B FLNB HNRNPAB TPR CKB ATP5F1A MYH9 ADAR IRS4 HNRNPM PHB1 CAPRIN1 ATXN2L SUPT5H SLFN11 HNRNPF ACSL4 NUP214 ENO1 PABPC3 ZNF318 CBX3 ZNF326 NUP153 DDX39B PSMD3 EIF4A3 CAD GAPDH MTA2 SLC25A5 RARS1 HNRNPH3 PFN1 LDHB UBA1 DNAJA1 ALDOA RNH1 TARDBP MCM7 TOP2B SF3B1 PKM MCM4 IQGAP1 RPS27A RAN APRT MAP4 HSP90B1 CAND1 CCT7 ZC3HAV1 RFC1 MKI67 HNRNPR PHB2 NOP56 HNRNPU USP14 GC GOLGB1 CHD4 CNN3 DHX9 EEF1A2 FASN SMC1A ANXA2 H4C1 ANXA11 SRSF7 YWHAZ NOP58 MTHFD1 LDHA HNRNPUL1 MCCC2 CENPF EEF1A1 HNRNPA0 RIF1 ALDH18A1 PCBP3 RPA1 PRDX1 RAB7A TOP1 PABPC1L PCBP1 POGZ AHNAK SMARCA4 SLC25A1 MATR3 HSPD1 IGF2BP3 NUP155 DSC1 ACACA HNRNPA3 SYNCRIP PLIN3 SMC2 SMARCA5 DIDO1 CACYBP GATAD2B RFC3 THRAP3 MDC1 DAZAP1 SPTLC1 PC IARS1 ACACB PSMD2 SSRP1 SRRM2 EEF1G PABPC1 TAGLN2 HNRNPC DDX3Y RRBP1 RNPS1 XRCC6 TUFM DDX21 LARS1 HUWE1 SFXN1 ERLIN2 PABPC4 NONO YWHAQ PCCB SMC3 DDX5 SRPRA VIM RBMX ATP5F1B MYH11 ALDOC SEC24C WDHD1 UBC HNRNPL ANKHD1 ARID1A KIF11 DYNC1H1 CANX PRKDC RBM10 PRPF8 RANBP2 DDX39A RUVBL2 UBB NUP205 BPTF CCT4 NEFH PHGDH RBMXL1 POTEF SMN1 ACLY NUP98 RACK1 SRSF1 CKAP5 PML ACIN1 NUCLEOLIN VDAC2 UBA52 PSME3 CLTC PGAM5 AHCTF1 PRPS1 DNAJB1 SNRNP200 HSPA9 MYH10 PARP1 HNRNPA2B1 TAF15 PSMC2 ILF2 ILF3 TCOF1 RANGAP1 IGF2BP1 GGPS1 STRAP DDX3X XPO1 MCCC1 HNRNPA1 PRDX2 HCFC1 TLE3 SEC16A PRRC2C DBN1 RAB5C GPHN LMNB1 GTF2I EIF4A1 NPM1 LAS1L SRRT CDC5L SAFB LBR PRPS1L1 SON PAICS TOR1AIP1 KHSRP HNRNPD PDCD6IP FUBP1 CCT6A YBX1 HNRNPDL AMOT SF3A1 LMNA SAFB2 SPEN RBM25 MYH14 HSPA5 DES ACSL3 CPSF6 POTEE HNRNPH2 MDN1 MCM6 GTF3C1 ATP2A2

Column: JCB_202002129_TableS2.xlsx-C_NUPs-HGNC_ID_gene; JCB_202002129_TableS2.xlsx-C_NUPs-Approved_symbol
Genes (30): NUP43 POM121 NUP58 SEH1L AHCTF1 NUP153 NUP35 NUP98 NUP210 GLE1 NUP85 NDC1 TPR SEC13 NUP50 AAAS RAE1 NUP160 NUP133 NUP37 NUP54 NUP88 NUP188 RANBP2 NUP155 NUP62 NUP214 NUP93 NUP205 NUP107

Column: JCB_202002129_TableS2.xlsx-C_NUPs-Previous_symbols
Genes (6): NUP205 NUP50 RANBP2 NUP188 NDC1 NUP58

Column: JCB_202002129_TableS2.xlsx-C_NUPs-description
Genes (9): NUP214 NUP93 AHCTF1 NUP153 NUP155 RANBP2 TPR NUP205 NUP98

Column: JCB_202002129_TableS2.xlsx-E_Proteome_comparisons-Bar_2018
Genes (505): GOLIM4 PCBP1 ARCN1 IMPDH2 NUP155 NUP210 PPP1R12A KIDINS220 ATP2A2 TLN1 CDH7 SEPTIN9 HSPD1 EEF1G DDX54 ATP1A1 DDX24 FASN RHOXF1 POLR2A KDELR1 BCLAF1 HEATR5B HNRNPU RRBP1 MYH1 FLG PRSS1 KHDRBS1 SCYL2 NOP2 MYH10 AP3D1 TACC2 MTA2 PKM BLMH ARMH4 RRP1 PGK1 SPAG5 HAT1 SERPINB3 HDLBP H2AC12 PSIP1 ACIN1 NUP133 RPS3A LMNB2 OSBPL8 ROR2 DNAH8 NAA16 SLC25A3 AHNAK JUP KIF5B NUFIP2 ZYX UPF1 SLC39A7 FABP5 RANBP2 KRT14 ANKFY1 EMD PFKM SLC4A1AP PLEKHA6 AMY1A AHCY SYNPO2L KRT13 SUPT5H EIF4G1 MED15 POR POF1B MCM4 DSP NLN TSLIG3B CCNB1 SRPRA HNRNPH1 RARS1 TARDBP PRKDC CPA4 MARCKS TMPO SOX2 LUC7L2 FUBP1 SEMG1 TOR1AIP1 YWHAQ EWSR1 NOP58 ERCC5 ZNF280D RPL4 FOXK1 MCM7 HNRNPA1 ACSL4 MAP7 LRRC8D IGF2BP1 HSP90AA1 EIF5B GOLT1B CCT8 TRIP13 SLC1A3 SERBP1 HSPA9 RPL6 EIF4A1 CTNND1 FAM47B CSE1L FEN1 COL11A1 CAPRIN1 ATP2C1 UBAP2 FBXL14 MTDH GDA ECPAS GSDMA GPRC5A XRCC5 RCC1 RPTOR CCT3 HNRNPL PRPF8 XPOT TUBB4B WBP11 SCAMP3 SLC39A14 U2SURP NOC2L WTAP RPS11 EPRS1 RXRB RPN1 TES PTBP1 STT3B NAT10 SHC4 KTN1 AKAP9 HNRNPDL PRPF6 NES SLC7A5 NUP160 S100A7 FMNL2 TRIM25 SPRR3 SLC2A1 TMEM229B PARD3 TUBB SHOX2 UQCRC1 SEC61A1 HSP90AB1 CCT2 NUP98 RBM15 SUPT16H GAS2L2 KRT7 EIF4A3 SETD5 DDX6 RECQL FLNB CHD5 PATJ TOP1 PAICS H1-6 KPNB1 WDHD1 RBM14 MEIS3 TKT DDX39B SDHC FARSA SMARCA2 APBB2 CDKN2AIP H2BC12 HNRNPAB RHBDF1 CSN2 TXLNA PABPC1 KPNA2 FLG2 POU2F2 HEATR6 LBR TGM1 XPO5 FKBP15 DAZAP1 DDX5 CKAP5 NPM1 ARG1 NONO S100A9 RPL10 KRT32 HNRNPK KRT15 BRIP1 PAWR ELAVL3 ACTN4 MED14 ZSWIM8 INF2 ACLY KCNS1 MATR3 SH2D3C GCN1 MAP4 KIF11 YBX1 EEF2 ABLIM1 ILK MCPH1 GATAD2A VIM TTR CENPF MCM2 ILF3 DNAJA1 RIF1 HNRNPA3 NUP188 MAST2 TRIM28 BST2 DARS1 GEMIN4 SF3A3 TPI1 RPS16 MTHFD1 PEX14 TCHH UQCRC2 CANX EEF1A1 SF3B2 RUVBL1 IRF2BP2 DBN1 DHX15 EIF3E CCT5 ASS1 HNRNPC RUVBL2 CLTC DNTTIP2 SF3B1 MYBBP1A HSPA1A GPS1 RBM25 RPL13 ZC3HAV1 NUCLEOLIN SFN NFKBIB SKOR1 G3BP2 HNRNPA2B1 HEATR1 PRPF3 HSPA8 SLC25A5 GTF2I SDHA TUBA1B DDX17 NABP1 PEG10 HNRNPM NUP214 LASP1 ANXA1 KRT18 EFTUD2 LMAN1 ADSL ADAR ABCF1 DDX1 KRT20 EBP LMNB1 SLC3A2 RFX6 SPTBN1 TNPO1 KCNK10 SCAMP1 SMARCA5 UTP18 ZNF326 TCP1 BZW2 KRT16 GOLGB1 PARP1 TOMM70 EPPK1 SMCHD1 XPO1 DNMT1 ABCD3 HNRNPA0 FLNA ANXA2 TOP2A KHSRP PLEC AHCTF1 DYNC1H1 CLTA GOLGA2 UTP14A CCT7 ALG10 HACD3 LAS1L ACTB FUS SFPQ TTC38 ATP5F1A TBL3 DDX39A YWHAZ TPX2 ZC3H11A ANXA7 SNRNP200 CST6 LAMA1 DNAJC7 MYH9 SRRT CAD NOP56 PLRG1 BCL9 TUBA1C MCM6 FSCN1 NUP85 GHITM OGT SYMPK MCM3 EMC1 ASPH IMMT CLPTM1L ITGB1 FNBP1L RBBP7 STAG3 SMC1A GEMIN5 RPS2 ZFP3 VASP LRRFIP1 HBD GMPS GTPBP4 RPL8 RALY TAF15 PPP2R1A DCTN1 RANGAP1 SND1 HAL SURF4 POU5F2 SF3A1 KRT10 OBSCN KIF3C TFRC UBAP2L KIF2C RPS10 FANCE GATAD2B PRDX1 IQGAP1 NOMO3 G3BP1 NCOA5 EIF4B HNRNPF EZR PHGDH RBM4B RBMX DDX21 AURKA LMO7 TRMT1 PCBP2 EIF3L AIMP2 ABHD8 IARS1 GNL3 PSMC5 SUCO SUPT6H NUMA1 LIMA1 SRSF6 SRBD1 SMC4 COPA LRPPRC ADAM22 SBSN FXR2 GAPDH MISP NCBP3 COPB1 KIF4A HNRNPUL1 SRRM2 AASDH DDX3X TENM3 NUP205 NSUN2 PGD CAVIN1 LARP7 ETF1 VPS35 ACP2 BASP1 EIF3C YTHDF3 ILF2 CEP112 RNH1 UBR4 LYZ DDX27 SVIL CCT4 NFKB2 DDX47 SEPTIN7 CHERP LMNA DHX9 TPR CCAR1 LTBP3 SEC31A SPTAN1 CTDSPL2 CUL4A COPG1 ZFR U2AF2 DDX46 TUBB3 PDLIM1 MKI67 ROCK2

Column: JCB_202002129_TableS2.xlsx-E_Proteome_comparisons-Roux_2012
Genes (120): WDR70 NPLOC4 NUP153 CDK16 PML SRPRB CPSF6 PCNP TRIM28 THRAP3 MKI67 PAPOLA DDX46 GNL2 SENP1 ARPIN PPM1G PCMT1 LMNB2 NUP214 CRKL GTF2F2 SDCBP FLNA NUCLEOLIN CISD2 LMNB1 CCDC47 RANBP2 CRK H4C7 PSME3IP1 USP15 VRK2 RNF113A SUPT5H MCM3AP RUVBL1 ALDH3A2 HNRNPR PARP1 C9orf78 PDAP1 NONO AHCTF1 SUGP1 TIPRL NELFE TOP2A TMEM201 LRRC59 LMNA BAZ1B TOX4 SENP6 ESS2 GPATCH1 SF1 TMPO PDCD5 CD2AP ANLN TMEM230 UBE2M CHD8 WWOX TOR1AIP1 ACE ZNF280C XRCC6 MACROH2A1 ORC2 TPR SCML2 HNRNPA2B1 HCFC1 MRE11 NUP50 U2SURP ZBTB33 LBR HNRNPA0 MASTL SAP30BP NUP155 TPX2 PCBP1 PDLIM3 NUP98 MTDH TAGLN2 RBM10 GTF2A1 EMD LEMD3 FASN DDX3X EIF5 HNRNPA1 FUS FHL1 PGRMC2 NUMA1 GPKOW BRIP1 TFIP11 RANGAP1 POM121 HP1BP3 SMARCA5 DDX42 NUP133 DNAJC1 YKT6 CTTN MDC1 CDKAL1 RIF1 STEEP1 FAM169A

Column: JCB_202002129_TableS2.xlsx-E_Proteome_comparisons-Kubben_2010
Genes (280): LUC7L NUP50 TOP2A RAB5A MXRA7 EIF3I PRRX2 NSDHL CRMP1 RCC1 CAPZA1 AP2A1 PSMD1 TNPO1 CAP1 TMPO PSMA1 LEMD3 COL1A2 H2AX TAGLN MTAP LMAN1 FEN1 SLC7A5 STRAP ARF1 TTN HSD17B12 DCTN2 NUP133 CCT6A CDIPT PPP1R12A SOAT1 AHNAK2 NUP98 VPS13C COPB1 CTPS1 RCC2 RAB18 H2BC1 THBS1 PSMB2 NUP153 DOCK7 VPS35 PSMD11 ARL2 CSK HPRT1 AHCY PSMD8 CBX1 HSPA4 SCAMP3 ASPH TM9SF3 CBX5 FLI1 NUP107 SURF4 CDK2 IK IFITM2 COL1A1 GNAI2 RAB5C RBBP7 PPP1CB TMEM165 XPO1 RBM10 FERMT2 SEC11A H2AC20 SMARCA5 GSTO1 CNN3 ARHGAP1 NUP205 RAB23 RDX RAB10 RAB43 COPG1 COLGALT1 SYNE2 RBM4 PSMB5 PGRMC1 H2AZ2 ESD PDCD6IP VRK2 PGRMC2 PYCR2 LBR HACD3 PPIL1 RPN1 MCM7 UGGT1 NOMO1 TUBB2B PSME1 SPCS2 SACM1L HM13 SLC3A2 STAT1 TARS1 SLC29A1 H1-3 M6PR ARL8B STRBP GCN1 H2BC17 POR AP1B1 PITPNB VAMP2 ESYT1 BCAP31 LMNB2 SEC31A TWF1 DHRS7B RAB4A DDOST LMO7 DHX36 NUP160 DBNL CAPZB TCEA1 SUN1 EIF2A MCM6 MACROH2A1 GNAS UAP1L1 EMD TIA1 ANXA4 TOR1AIP1 PPID HNRNPUL1 SET ACTG1 H1-4 MPP1 H2AZ1 PRKACB COPS7A NUDCD2 USP7 NRM NAPG ECPAS PSMD3 YWHAG TOP2B ATP6V1B2 ADSS2 ANXA3 STAT3 SEC61A1 RAB7A CYFIP1 H1-2 SART1 PREP LMNA EPHX1 CRABP1 DDX3Y ARF6 HNRNPH2 PCYT1A CASP8AP2 CCT3 NAPA SEC22B LEMD2 MYH9 P4HB PSMD2 LRRC59 SLC5A3 LRP1 VASP USE1 ARPC1B RNF213 TPR SAR1B GGCX PRPS1L1 HSP90B1 PNP MBNL1 GAA RAP2A RAB5B COL12A1 GET3 PARP1 PRPS2 CTNND1 SERBP1 CORO1C LMNB1 AIMP1 NSUN2 RBPMS2 PITPNA RAB33B RDH11 PSMD7 NUP85 SAR1A TMEM43 H3C10 PCNA XRCC6 AP2A2 FRG1 IPO7 LARP4B ERBIN CERS2 ACTA2 RBM45 FSCN1 ZMPSTE24 FKBP11 PDIA3 RAB14 UGDH PCOLCE ARPC5L RAB2A IARS1 DNAJA1 SPCS3 GNAO1 H1-5 RAB6B PLOD3 STT3B VPS26A TPM1 CISD2 SSU72 PSMD5 GNAI3 PABPC3 SUN2 DYNC1H1 ATP2A2 ATP6V0D1 TPM2 TNPO2 TUBB2A JUP PPP2R1A TMX1 RIGI DPM1 AHCTF1 NUP155 COL3A1 TRIM28 OLA1 ERO1A PNN TMX3

Column: JCB_202002129_TableS2.xlsx-E_Proteome_comparisons-Dittmer_2014
Genes (329): MFAP1 F2RL1 ABCA9 CD81 GJB2 MARVELD1 HACD1 TMEM14A BNIP2 HMOX2 KCNK13 ARL6IP1 SEC22B VMA12 SCARA3 CMTM5 PLP1 ITGAM TMEM14B FAIM CYB561D2 TSPAN7 PLLP SERP1 SPN CD72 TMEM234 TMEM230 GPR25 PNKP ZNF569 NKG7 CLDND2 C5 MTHFD2 MUTYH TMEM65 KCNK1 SLN ZNF138 CDS2 FAM3C ADAM33 CREB3 SYT6 GALNT2 MGST3 SNORC TMEM201 SLC30A8 CYBRD1 KIF12 CLDN10 LMNB1 UPK1B FAM161A APOA2 TMEM208 ALG3 DDX43 BNIP3L TCEANC STAC2 TMEM218 MS4A1 SYCE1 NAB2 LMNA ARHGEF16 TSNARE1 TMPRSS4 SLC35A1 SLC1A1 KPNA4 CLEC4A SPANXD BTN2A2 TMEM243 ATP6V0C BCL2L2 CENPP HCK FETUB VAMP4 TMEM74 VMP1 TM4SF20 SACM1L STX12 TMEM60 LMBR1 UBQLNL LEPROTL1 TMEM86A TDO2 REEP6 SLC35B4 TMEM140 TNF CFHR5 DERL2 TMEM120B SIAH1 CRY2 TMEM14C THBD SLC41A2 ZNF3 IFIT2 RTN1 SPG21 TMEM43 ZNF440 GRM2 OSTF1 ZNF490 PLP2 GJB5 CWF19L2 SERPINE1 SENP2 TCEA2 CSGALNACT2 NTAQ1 IGFBP5 TOR1AIP1 SYNGR1 TNFSF12 ZDHHC24 SLC35B2 LCP2 DUS3L MAPRE2 CACNG1 AQP1 VKORC1 FXYD6 STX7 CYBC1 PERM1 TMEM54 ADGRG7 TNMD TRAM1L1 STX3 DEFB127 SMCO4 ITM2B RANBP9 GPR108 C1QTNF1 RTN4 STX5 TMEM41A IFFO1 FAXDC2 PIK3R2 ZNF439 ZSCAN12 TAP1 NAT8 TRIM26 RMDN2 CMTM7 C20orf141 ZNF69 YIPF1 SEC22A KPNA6 MORF4L1 ASGR1 ACOT7 SLC30A2 TFRC TMEM128 COX14 WFDC2 STX6 LIMS2 MMD2 PLPP4 DERL1 FDFT1 PKD2 FA2H UNC45A CLEC1A NALCN VSTM1 COL8A2 CD52 C3orf52 SCARB2 SMAD1 MGLL ADGRE2 CETN3 ENTPD3 TMEM267 VAMP2 TMEM51 ANXA6 MAL LRP10 ELOA INSIG2 VAMP3 TSPAN33 MYADM IZUMO2 JAGN1 ARLN PMP22 CYB5B AQP10 GOLT1B TSGA10 SLU7 SYPL1 ZDHHC15 CLCN7 EDDM3B RPRM BYSL RTN3 BRICD5 AGTRAP SLC13A3 LMNB2 CLCA4 TMEM109 USP20 STARD3 PCNA VAMP5 AOC3 SLC35A4 SBDS SLC38A7 SGMS2 TMEM222 PTPN9 ERG28 DNAJC30 CCDC120 TMEM11 PNLIPRP1 PAQR5 ZMYM6 VAMP1 LPAR3 NIPAL3 ZC2HC1C FAM9B ZNF25 RGS18 SMIM11 SLC61A1 RHAG TMPO KASH5 USE1 PRELID3A RABAC1 BNIP3 GOSR2 YIPF6 FCER1G TMEM42 NEU1 MIP FXYD3 UBE2Q1 SFT2D2 RUSF1 C11orf24 USP2 CLN6 DDX24 SH3RF2 LHFPL5 CHST1 KPNA3 ORMDL1 VTI1B OSBPL8 LAMB1 CXCL14 STX4 SLC2A5 PIAS2 CYB561 SLC7A1 UNC50 TSPAN2 CXCL16 MCM5 ORMDL3 FCER1A LAT APOL2 GIN1 CNIH3 KPNA1 ALG8 FATE1 MEOX1 MALL SERP2 TMEM203 SPANXC CTSA TRIM39 STX8 SLC30A3 AIG1 NINJ2 PARPBP APOD HMOX1 TMEM107 CMTM3 PRNP DBNDD2 TNFRSF10C AQP3 EIF3G CCNG1 SFTPC

Column: JCB_202002129_TableS2.xlsx-E_Proteome_comparisons-Depreux_2015
Genes (75): SLTM SNRPD1 SRRM1 SAP18 SNRNP40 SRSF3 MATR3 CSNK2A2 DKC1 HNRNPA1L2 LBR TRIM28 SRSF4 CALR RPS27A UBTF HNRNPL HNRNPD HNRNPR RPS6 SRSF1 DDX17 RPF2 CD2BP2 SRRM2 HNRNPA2B1 ALYREF SNRPB MACROH2A1 U2AF2 ACIN1 RPS25 DDX5 RACK1 SRSF7 FXR1 HSPA5 DDX21 SAFB2 TTN DDX39B RALY TOP1 RBBP4 FBL H2AZ1 ZNF318 DHX15 BANF1 NOP58 DDX18 C1QBP JUP ELAVL1 NHP2 DHX9 POLDIP2 H2AC21 DDX3X TRA2B H3C1 DDX23 TRA2A PRPF6 LMNB1 CSNK2A1 SRSF10 RTRAF PHB2 SRSF6 SRSF5 SRSF9 LUC7L3 EFTUD2 HP1BP3

Column: JCB_202002129_TableS2.xlsx-E_Proteome_comparisons-Fu_2015
Genes (182): RALB SLC2A1 TJP2 DHX15 USO1 SET H2AX TMEM63A TMEM106B VAPB UBA1 CCAR1 TOR1AIP1 PLEKHA7 EIF3I RBMXL1 CTNNA1 PGRMC1 VASP EIF5A2 LIMA1 COPS4 ZNF512 NUP155 LMNB1 SMC4 MCM3 MCM6 DCTN1 SEC61A1 CDK18 ACTN2 RAC1 TRIM28 FUS H2AZ1 BZW1 EIF3D HNRNPAB LEMD3 KPNB1 MACROH2A1 KHDRBS1 EIF3G G3BP1 PDZD11 EMD RAB38 SRPRB HNRNPA2B1 HMGB2 TRAF4 IPO9 RRAS TM9SF3 RRAS2 CAPZA1 SUPT5H U2AF2 H1-3 PHLDB2 SPTAN1 SRSF2 SLC30A7 SFPQ CYSTM1 FKBP5 NAP1L4 SF3A1 INTS11 ZNF185 SIPA1 CAVIN1 ILK DDX6 PA2G4 CHORDC1 ARHGDIA TPR SNRNP200 EEF2 KIAA1671 LUZP1 ARHGEF17 CDK4 TRA2B CCDC50 CCND1 RAP1B EZR ZNF622 SPECC1 LTBP3 EIF4A3 UTP11 DNAJB6 ETF1 RAB7A EIF3C HNRNPC HNRNPUL2 GTF2I HNRNPA0 PGRMC2 PTBP1 CDC42EP1 H1-4 LMNB2 EIF4B PDCD6IP HP1BP3 SMARCA5 CSRP1 RANGAP1 AHCTF1 PTBP3 CDC5L RHOG LAD1 FAF2 LRRFIP1 FMNL2 CDC42BPA SRRM2 LMNA LBR STUB1 SIPA1L1 ACTN4 EIF1AX CDC42BPB RAB21 CDC37 TMED10 MISP SPECC1L DDX1 KPNA6 ACTN1 SUN2 IPO7 RBM7 POM121 YBX1 NUP98 CCDC47 TMPO PARD6B HSPA4 FLNB CHCHD3 WDR82 ANP32B HNRNPA3 ANKFY1 HNRNPA1 CHD4 SRSF1 CHTOP GDI2 NUP50 CARMIL1 LRRFIP2 TMED2 DDX50 RPA2 RAB11B EIF3E HMGB1 EIF2S1 RHOA SHKBP1 HNRNPK POLDIP3 TMEM43 UTP18 SMC3 EIF3H HNRNPH1 NUP93 NUCLEOLIN NACA

Column: JCB_202002129_TableS2.xlsx-E_Proteome_comparisons-Engelke_2014
Genes (373): PRPF38B CCNL2 SRRT CENPC RESF1 RIOX1 KEAP1 NOL10 MAD2L1 ZNF442 NVL NOP56 GLE1 DHX8 RPL14 WRNIP1 RRP12 NHP2 FTSJ3 DDX3X DHX33 HDAC3 CENPQ NUP93 RPL32 RPL4 SUN2 DDX41 NIPBL IK TPR NUP107 UTP11 NUP88 DNTTIP2 NUP43 MATR3 RBM10 EHD4 AAAS NUDT21 MYEF2 NCOR2 DHX9 MAML2 RNF141 RANGAP1 GCFC2 ZNF462 UTP6 SPEN RASSF1 THOC5 KDM4B SRSF3 PIAS1 MAGOH NUP153 NUP210 ZFR ACIN1 HELZ2 NPAT MAD1L1 AHCTF1 ZNF397 MACF1 CLP1 RBBP8 PPHLN1 CLK2 TRA2B SFPQ RBM17 ETS1 RPL10A GNL3 KRI1 SNRPD3 RALY ZC3H18 OIP5 SNRPD1 SPC25 USP36 RRP8 SRSF4 RBM25 U2AF1 TFIP11 NACC1 RIF1 RPL18A NUP160 RBMX2 TBL1X SON TDRD3 GPS2 HNRNPM RPRD2 TENT2 XAB2 ZCCHC10 RPS23 ZRANB2 SRSF2 RERE EIF6 REPIN1 WDR74 YTHDC1 ZNF507 NOL9 KMT2E RPL3 PSMA6 BRIX1 SRSF6 AQR RPL36 ZNF574 SRSF1 PAF1 RPL7L1 IMP3 TMEM43 RBM39 PAXBP1 LUC7L2 CHERP RPL27A WDR46 LMNA U2AF2 DDX54 RRP1 NUP85 IKZF5 UBR5 DDX42 TP53 THOC1 MIER1 SAFB2 CCAR1 ARGLU1 BOP1 NONO CWC22 NIFK DDX10 FBL SRSF11 RANBP2 RBM45 CRNKL1 NUP133 ERH U2SURP PPAN ESF1 SART1 SNRPF SRSF10 SREK1 NOL8 NOP58 FOXJ3 ZC3HAV1 HNRNPL SRSF7 MYH7 SUMO1 SNW1 PRPF40A PPIG NOC3L FCF1 GAR1 NSA2 PINX1 RBMXL1 RPF1 SLTM RPL6 SAP18 STEEP1 TRIM56 NOL11 FOXP4 PRPF38A NSRP1 NCBP3 SRRM1 SENP1 CDK11B RRP15 SNRNP27 THOC6 NOP14 NUP188 RPL35 WDR3 MCM3AP TTN SNRNP70 WDR43 RBM28 RPL35A RSRC2 RBM26 ZNF609 RNPS1 XRN2 WDR36 ZC3H13 DKC1 RBM27 URB1 NOLC1 SUN1 NXF1 UBTF GEMIN7 MKI67 RCL1 PPIL4 DDX27 AATF NOL7 TINF2 DMD KNL1 DCAF13 CBLL1 PWP2 RBM15 NKTR PNN MAK16 MYBBP1A ZC3H14 ZMYM4 BCLAF1 RBM5 FOXP1 RPF2 NOC2L DNAJB6 PCF11 FYTTD1 DNAJA3 UTP15 NAT10 KDM5C GNL2 MIS18BP1 EFTUD2 DDX24 NKRF WDR75 HNRNPF SRRM2 VIRMA NUP98 URB2 SNRPD2 FIP1L1 CHD1 RBM8A KDM3A ZNF106 CENPL PRP4K MFAP1 KIF24 CHCHD6 IMP4 NUP50 GTPBP4 HEATR1 NGDN TXNL1 RRP1B SYMPK CENPA SETX UTP4 CEBPZ ZNF638 PHF3 RPL7A RPL18 NUMA1 MPHOSPH10 CASP8AP2 RRS1 THRAP3 PRPF8 SPOUT1 NOP10 FBLL1 SFSWAP DDX18 CLK3 DDX51 PLEK EEF1A1 BUD13 PTPN23 CHCHD3 TBL3 RPL34 NCOA2 SNRNP48 CDC40 VIM NUP62 RPL15 THOC2 LMNB1 DNAJA2 TRIP13 TRIM59 RSL24D1 WDR12 EIF4A3 UTP20 UTP3 SAMM50 ZNF326 NCOR1 TENT4B RAE1 TCOF1 KHDRBS1 NUP214 ZFP42 DHX15 TMEM209 RUNX1 DDX21 LMNB2 RPL23 AIMP1 STAG3 EBNA1BP2 CDKN2A C3orf38 TRA2A PCID2 SF3B1 PES1 PPP1R10 SECISBP2 BHLHE40 METTL16 POM121 HJURP UTP14A RBM14 BMS1 CCNL1 RPL13 LUC7L C19orf47 SRSF9 EIF3E SRSF5 NOP53 LUC7L3 SNRNP200

Column: JCB_202002129_TableS2.xlsx-E_Proteome_comparisons-Dreger_2001
Genes (63): RBMX RAE1 SEC13 KPNB1 HNRNPA3 PHB2 SAP18 RBM8A NUP85 NRM NUP50 NUP155 NUP210 HNRNPH1 GAPDH LMNA DDOST LRRC59 LMNB1 ATP5F1A EMC2 HSPA9 LBR DDX5 SUN1 TUBB NUP107 NUP188 ATP5F1B LEMD3 EFTUD2 NUP58 EIF4A3 BCAP31 SLC25A4 RANGAP1 NUP93 HNRNPF VIM HNRNPA2B1 RPN2 NUP205 POM121 NUP54 TMPO SEC22B NUP160 SRSF3 FBL MYH9 NUP62 HSP90AB1 NUP98 HSPA8 NUP153 KPNA4 LMNB2 AAAS SPCS2 HNRNPU ELN EEF1A1 HNRNPA1

Column: JCB_202002129_TableS2.xlsx-E_Proteome_comparisons-Schirmer_2003
Genes (99): VWA2 SUN1 LMNA INTS1 NUP98 SRSF11 NUP205 TMEM74 SYNE3 KCP INTS13 CTDNEP1 TMEM201 OTULINL NUP35 PLPP7 ALG2 SUN2 NCLN ZMIZ2 NUP88 SHISA4 NUP188 ERG28 RNF213 RANBP2 NOL9 NUP62 RBM25 LBR NUP85 SYNE2 NOC2L TPR LMNB1 NUP107 ERLIN2 CCAR2 TDRD9 NOC4L TOR1AIP2 LEMD2 AAAS EMD MCAT NUP42 WDR43 WDR75 TYSND1 MYORG KDM3B NUP160 WDR33 TMPO SEC13 LMNB2 SCAI NUP50 TM7SF2 LPGAT1 RPRD1B SYNE1 TMEM209 NUP37 NRM LEMD3 NUP58 NUP155 RMP64 NDC1 RAE1 SCARA5 NUP93 STING1 NUP133 NUP54 ERGIC1 TKFC SLC22A24 SLC25A22 SLC39A14 NUP43 TOR1AIP1 TMEM43 NUP214 NUP210 SMPD4 SCCPDH NUP153 TMEM14C POM121 SEH1L MOSPD3 RBM47 UTP15 NAT10 PRPF38B TMEM120A URB2

Column: JCB_202002129_TableS2.xlsx-E_Proteome_comparisons-HPA_2017
Genes (269): TET1 CLK1 RGPD8 ECEL1 TENT4A SDCBP PHF20 ZNF292 GPR37 SLC2A13 KRT77 RANGAP1 BTNL9 AHCTF1 ZNF324 MARK3 HACD3 ZNF213 CERS2 ATP6V1B1 LCORL RB1CC1 ICAM3 ARMCX6 DUSP2 CCDC125 CCDC77 SLA DNAH3 SNUPN NUP155 RGPD4 EOGT ZC3HC1 TMEM223 TAF3 PLCD4 CRY1 C2CD2L YTHDF3 MLX AKIRIN1 AMPD3 NAV3 FZR1 ZC3H12C SYNE1 CES3 DCTN5 KLHDC2 UTP18 EPGN SUMO1 HAND1 DHRS4 ENDOD1 ARHGAP10 ADGRG5 LMNB2 CDC14B STARD13 TCHHL1 AAAS ZNF442 POM121 PCSK7 TEPSIN MRGPRF PRNP NUP62 CLPTM1 RANBP2 PTGES3L-AARSD1 C5orf22 ZCCHC14 NDC1 MINDY3 AARSD1 RGPD1 TNKS ARFGAP1 NUDT9 ZBTB41 MRPS14 ZNF124 ZNF626 NDUFB4 ZBED1 FAM169A SAMD15 NBAS TMPO BLTP3A JPT1 TNFAIP2 TRIB3 ZNF665 KRTAP25-1 ZNF487 SIPA1L3 TOR1A NTRK3 EIF2B4 PHOX2A POFUT4 RADIL ZDHHC16 SEC11A DIRAS3 RAP1GAP2 SMIM13 RCC1 RANBP17 GLE1 CADM4 KIAA0930 TMEM175 RGPD3 INPP4A FAM181B MSTO1 ANXA5 CPD LEMD3 ZBTB1 TMX4 BCL2 GANAB ARL6IP6 TOR1AIP1 NUP153 RAMP1 SLC75A1 INTS14 NRXN2 DOCK11 NEK1 C6orf141 CASC3 MRPS23 INA CDS1 TMEM205 PCM1 KIAA1549 TMEM154 RETREG3 CACNA1D SMOX LBR TRPM2 GCH1 RAB29 SMPD4 HEY1 CCDC71 TMEM221 MRTO4 TFPT RGPD5 OSCAR BRAP RNF6 AK9 CMSS1 RALBP1 RBMX2 ZNF749 SCN3B HFE TNRC18 DNAJB2 LRR1 NUP50 GRB10 EMD FAM135B KIAA1586 SEC11C GTF3C3 ABHD18 QRICH2 RIN1 FA2H CCDC34 NSUN3 TMEM201 SYNE2 NANP SNAPC4 DHX37 GTPBP4 TTLL2 SUN1 WDR3 SSPN SCAI TIGD3 PDE4D KCNC1 NRM LEMD2 RABAC1 AEN ZNF224 TPR CYP2B6 TMEM97 MCM3AP YEATS4 POM121C KLK6 ZNF484 FOLR1 ADPRH SLC16A3 KPNB1 XPO1 TMEM109 SYNE3 NLRP10 DTX2 ZC3H13 METRN TXNL4A C2orf68 CDK4 TRAPPC11 TMEM47 PHF11 NOPCHAP1 MIB1 CAPN8 MKRN1 KIF3C NUP133 PLRG1 RFX7 ZNF383 CPNE1 RGPD6 SUN2 RGPD2 CRAT MAD2L1BP GPR183 UPK3A TNFSF15 ZNF354C CYB5D2 TBC1D19 ANKRD17 TIAM1 POMZP3 GRK5 SIPA1L2 NUP35 KIAA1614 SIX2 CDIPT TMEM209 LMNA HOXA7 DHRS4L2 BRIP1 LMNB1 ZNF329 CREB3L4 MX1
